Paper: PMC4209359
Source: Rummagene, which extracts columns of genes from supplementary tables. Genes are given as human symbols even where the study used another organism, and not in the table's order.

Column: main.pdf-3-Unnamed_0; main.nxml--Gene
Caption: focused our attention on proteins for which the ratio TNFα-treated/untreated was <0.9 or >1.2 (**Table 1**)  Proteomic analysis of human islets treated with TNFαGAD2SPTBN2PCSK1SRIDDAH1HOOK1CATSCFD1ECE1PSME1SOAT1LUC7L2RNF213SLC12A7WARSSTAT1SOD2ICAM1
Genes (18): CAT DDAH1 ECE1 GAD2 HOOK1 ICAM1 LUC7L2 PCSK1 PSME1 RNF213 SCFD1 SLC12A7 SOAT1 SOD2 SPTBN2 SRI STAT1 WARS1
